Paper: PMC11219480
Gene lists read by software from the paper's tables and supplementary files (Rummagene). Names were converted to human gene symbols, whatever the organism studied; row order is not kept.

Column: hoae039.nxml-Table_4-PCD_gene
Genes (10): CCDC39 DNAH11 DNAH5 DNAI1 DNAAF3 ZMYND10 DNAH9 RSPH9 RSPH1 RPGR
